Gene lists read by software from the paper's tables and supplementary files (Rummagene). Names were converted to human gene symbols, whatever the organism studied; row order is not kept.

Genes (296): GARIN3 NRGN RNASEH2A DENND10 LRCH1 SIRAL1 CYP2A7 SPCS1 CYP2C9 CMAS OSTN MAVS VPS39 PEF1 TTC32 AIDA CHST3 TRIQK EP300 SLC29A3 SLC39A9 JAG1 GJC2 GABRG1 NABP1 CX3CR1 TNFAIP8 TIAM1 CHST13 IKZF1 KDM6A SMAD1 SPON2 MASP2 ASGR2 OR5K2 CDKN2AIP AMELY CYRIA SETD9 NAXE SALL2 HNMT PTS VPS18 TMEM102 ZBTB41 ABTB2 PRR7 MIA2 ZC4H2 DGAT2 MC2R NUDT10 FBXO25 PCDH1 ATP6V0E1 SLC22A3 CREBBP NLRP9 CADM3 OTUD5 INHA ODAD2 AHSA1 IFNA4 KIAA0040 GATA6 HK3 TRPV6 TMEM254 UCP1 WNT9A SCAI SNX31 SPMIP5 ABCA6 ACVR1 STOX1 OR2F1 CLRN3 PDCD1LG2 PPEF1 CT47A10 KATNAL1 P2RX5 PACS2 ZBTB48 SOX17 MAGI1 NPC1 ST6GAL1 USP27X TXNDC11 SLC4A2 CSNK1A1L GZMH RASSF9 GLOD5 OR1L8 LRRIQ1 HAVCR1 PIP5K1C TEF SH3BP2 ZNF45 TREM1 SEC11A SPACA5 CRIP2 PCDHA3 MIOS MROH2B CAPN15 MED23 RAB14 SH2D4B PIEZO2 CEP112 ZNF354B C1GALT1C1 SLC25A53 SVIP DMD ZSCAN1 UCK2 PPP1R21 SERPINA9 CD19 ARPIN TBX15 KIF20A HFE AHR HYKK LBR HSF2 ZNF785 UACA RIPOR2 ARHGAP18 LRRC30 ARMS2 ATP9B F13B DSC3 KCTD15 OLAH HORMAD1 C1orf162 ANKRD2 FIZ1 IRF6 C10orf67 RUFY2 MINDY3 SIT1 SOX21 TBC1D22B AXIN2 VAMP4 SPRY2 PCBD1 NDFIP1 SACK1E OR51S1 TRIML1 RAPGEF1 LY96 QKI SCARB2 GATA1 LIPK SPATA6 SLITRK4 CEBPB TSPAN11 BOD1 CATSPERE TSC22D1 CPNE4 GAPDHS TNNC2 ATP11A SELENOK PTAR1 TADA2B RGR C11orf65 STK11 VPS50 TTYH1 B3GALT1 ENTPD8 EPHA2 FEZF1 REPS1 PLEK LPCAT2 ADH6 CALCR PCDH11X AKR1C4 AHNAK SPINK14 HNF1A DYNLT3 WNK3 TBL1Y PERP ZNF254 RHOU TENT5B TIPE3 ZMIZ2 AHCYL2 DENND6A FUT2 CNPY1 IL27RA TTLL9 ITGA5 PCDHA11 SLC17A9 BOC LIFR ARMH4 TMT1B WFDC11 GAPVD1 LRATD1 SLC38A9 TRUB1 ACE2 CFAP299 IL22RA2 DRICH1 VPS33A HNF4A ADAMTS5 GPR101 STOM C19orf81 DNAJC27 GPR34 FAM228B PDK4 PLP1 THBS2 RGS2 UTY MYO16 EPB41L5 HEATR5B MCHR1 FOXP2 MIGA1 UBAC1 PRKAA2 SLC40A1 CD28 CELSR2 ASGR1 TCF12 C1GALT1 C1orf185 TGM7 MGA PIK3C3 TNFAIP6 PLG ZNF260 SLCO3A1 GCLM MAP1A DUSP6 CPB2 RFX8 AIG1 TERT CMC2 PECAM1 LXN SAMD11 BTBD9 TBL1XR1 ZPBP2 SMAGP ALDH1A1 UVRAG KIAA2013 ZBTB32 WWC2 TP53BP2 TMEM33 P2RY4
Column: ppat.1012444.s010.xlsx-Sheet1-id; ppat.1012444.s010.xlsx-Sheet1-Gene_Symbol

Genes (48): EP300 FAM228B GATA6 SETD9 WNT9A SPMIP5 HNF4A GATA1 DRICH1 GAPVD1 LY96 SLC22A3 CT47A10 SLC39A9 PRKAA2 PIK3C3 OR5K2 NPC1 TP53BP2 LRCH1 TMEM102 SPACA5 ABCA6 ASGR2 ODAD2 AHR PPP1R21 DENND6A ACVR1 CEP112 VPS18 C1orf185 TMT1B NLRP9 UVRAG CPB2 VPS39 SPCS1 VPS33A MIOS RGR IFNA4 PIP5K1C GCLM ASGR1 TMEM254 P2RX5 CREBBP
Column: ppat.1012444.s011.xlsx-Gene_list-1st

Genes (78): MAGI1 TERT HORMAD1 PCDH11X PLP1 TRIQK AHR PRR7 SETD9 OTUD5 FAM228B SLC39A9 MIA2 B3GALT1 ACVR1 UBAC1 ACE2 OR2F1 WFDC11 ASGR2 TMEM102 ZSCAN1 ZNF354B TGM7 PPP1R21 C1GALT1 NRGN ARPIN NPC1 ASGR1 MASP2 HNF4A HNMT SCAI ZPBP2 RGS2 ABCA6 HNF1A AHSA1 CMAS MINDY3 TTYH1 HK3 PIK3C3 EPHA2 CEP112 VPS18 WWC2 GZMH USP27X HAVCR1 ARMH4 TNNC2 RHOU TENT5B SPCS1 GABRG1 CYP2C9 SPMIP5 C19orf81 HEATR5B TRPV6 ADAMTS5 EP300 CLRN3 MED23 KIF20A PDCD1LG2 PACS2 ST6GAL1 OR5K2 UVRAG ZMIZ2 PECAM1 MYO16 CALCR TEF LRATD1
Column: ppat.1012444.s011.xlsx-Gene_list-2nd

Genes (60): MIOS GZMH ZNF45 SALL2 GJC2 PCDHA3 C19orf81 ATP11A C1GALT1 THBS2 PPP1R21 PACS2 ZMIZ2 CATSPERE MINDY3 ASGR1 KIAA0040 CX3CR1 CRIP2 ASGR2 USP27X VPS33A EP300 OR5K2 SPMIP5 CYRIA HNMT LIFR TBL1XR1 MASP2 MYO16 ACVR1 TNNC2 SETD9 AHSA1 ZSCAN1 AHR OR2F1 CYP2A7 STK11 ST6GAL1 SLC39A9 UBAC1 KDM6A CALCR VPS18 HNF1A HNF4A HEATR5B SCAI HAVCR1 SLC25A53 PCDH1 ACE2 C1GALT1C1 UVRAG LIPK WNK3 TENT5B NPC1
Column: ppat.1012444.s011.xlsx-Gene_list-3rd

Genes (25): IL17REL HNF4A CALCR SRA1 WASF3 ST6GAL1 EP300 SETD9 HNMT MASP2 SPCS1 TENT5B C19orf81 PTPN22 UBAC1 ACVR1C C1GALT1 ACVR1 AHR NPC1 TMEM102 ASGR1 C1GALT1C1 KIAA0040 ASGR2
Column: ppat.1012444.s012.xlsx-Sheet1-Target_Gene_Symbol

Paper: PMC11341029
